Paper: PMC8176409
Gene lists read by software from the paper's tables and supplementary files (Rummagene). Names were converted to human gene symbols, whatever the organism studied; row order is not kept.

Column: jcav12p4288.nxml--Confirmed_germline_variants
Genes (7): LZTR1 TP53 MUTYH WRN RAD50 FANCD2 BARD1

Column: jcav12p4288s2.xlsx-Table_S1-Supplementary_table_S1_The_31_CHIP_genes_analyzed_in_this_study
Caption: Supplementary tables  Click here for additional data file
Genes (31): DNMT3A CREBBP BRCC3 TP53 MYD88 RUNX1 SRSF2 GNAS MPL RAD21 NRAS ASXL1 TET2 SF3B1 PPM1D KRAS BRAF BCOR IDH2 KMT2D EZH2 SETD2 CBL ATM CALR U2AF1 JAK2 GNB1 XPO1 IDH1 STAT3

Column: jcav12p4288s2.xlsx-Table_S2-Supplementary_table_S2_The_108_hereditary_cancer_genes_analyzed_in_this_study
Caption: Supplementary tables  Click here for additional data file
Genes (104): MLH1 BARD1 POLD1 HNF1A GEN1 CHEK1 FANCC SMAD4 RECQL SDHA WT1 EPCAM GREM1 ATM COL7A1 PIK3CA RUNX1 BRCA2 EXO1 STK11 BRCA1 BAP1 FANCI NBN AXIN2 PALLD RAD51 SDHC CHEK2 TMEM127 ATR FANCG MSH2 RPS20 SDHD FANCF RAD50 NF1 POLE RAD51D VHL PTEN BMPR1A CDKN2A LZTR1 MSH6 BRIP1 SPRED1 ERCC4 PAX5 RAD51C XRCC2 HOXB13 PPM1D GATA2 MSH3 SDHB FANCE NTHL1 ERBB2 FAN1 CEBPA SDHAF2 MET SH2D1A CTNNA1 BLM FH SPINK1 ALK FANCL XRCC3 MLH3 MRE11 PMS2 FANCA SLX4 RHBDF2 NTRK1 APC RB1 SLC25A13 NF2 PDGFRA PMS1 CDKN1B RECQL4 KIT TSC2 PALB2 RET FANCB CDH1 PRKAR1A MEN1 MAX RNF43 MUTYH GALNT12 SBDS CLPTM1L FANCD2 TP53 TSC1
